Paper: PMC11339396
Source: Rummagene, which extracts columns of genes from supplementary tables. Genes are given as human symbols even where the study used another organism, and not in the table's order.

Column: 41467_2024_51354_MOESM6_ESM.xlsx-Supplementary_Data_3a-Unnamed_2; 41467_2024_51354_MOESM6_ESM.xlsx-Supplementary_Data_3b-Unnamed_2
Genes (2455): GRK2, MACF1, CLASP2, KIAA1671, PLEKHA4, PPP6R2, TAOK1, ZNF318, CAMSAP2, SYNJ2, BAP1, FHIP1B, RANBP1, MAP1B, PPP1R16A, JUNB, EIF2S2, PHF3, PLEKHA2, ATF7IP, SPAST, KPNA3, CSNK1E, DFFA, SYNM, EPB41L2, VIPAS39, DTD1, C17orf75, CHD1, DLG1, YLPM1, RBM10, LIN37, MYPN, STARD3NL, PTBP1, CENPB, SLBP, MYO1C, FAAP100, DDX17, OXR1, SNX16, LRRC47, BAZ1A, SMC4, GPR176, RAB12, CCDC97, ITGA4, HCFC1, MKI67, MARF1, OBSL1, MRTFB, RBM25, FLYWCH2, TWF1, NSMCE3, HTATSF1, PTPN23, TRPM7, VAPB, TFIP11, NOM1, SENP3, ARAP1, TMOD3, PKP2, MAST2, KDM1B, BRD2, ESF1, LAMTOR1, PLEKHO1, PRKD1, ABL2, TRIOBP, TOR4A, RAB14, PAK2, GATAD2A, CDC42EP3, MARK2, ITPRID2, PITPNM1, DBN1, JADE3, MON1B, IQGAP3, PHPT1, RAPH1, LBH, PDPK1, USP10, CHLSN, ARHGEF28, NRBF2, CBX3, TAB1, TNIK, EML3, STX7, CUL5, CC2D1A, CLIP1, RABL6, FUNDC1, H1-5, CENPC, IFNAR2, MAPK8IP3, CCDC102A, RHBDF1, DYNC1I2, GREM1, KRI1, RASA3, CPSF6, UTP3, HUWE1, CDC23, PEBP1, EDC3, PCYT1A, PRRC2C, WAC, CDC42EP1, NF2, NUP153, EAF1, ARID5B, TRIM33, LRRFIP1, HSP90AB1, ANKHD1, EP400, RPS27, FAM76B, UIMC1, PPP2R3A, ZBTB7A, PRKD3, CCDC85A, PEA15, FRYL, CALD1, DROSHA, FAM171A2, UTP14A, ZCCHC8, AGFG1, APC, UNC93B1, MARK3, ARHGEF18, FXR1, SRGAP1, DAXX, SLC20A1, SEMA4B, PARVA, PLEKHG3, SEPTIN9, LRRC8A, STAT3, RTKN, RGL2, DNM1L, DENND5B, HMGCS1, NUP98, SSRP1, PSMB10, ABI2, PAPOLG, WDR37, ITGB4, ARHGEF5, BTBD1, PABIR1, CDK13, GSE1, TRIP12, DKC1, BTBD10, N4BP1, PPP1R9A, HELZ2, PHC3, LBR, CD99, ATAT1, USP6NL, PTPN1, CHD4, RALGPS2, NHSL1, TLK1, MYSM1, CEP250, EIF4G1, USP39, VPS50, SIPA1L1, SACS, CWC15, PPAN, DNAH17, BCAS3, ACSS2, SCYL1, PGM3, CETN2, KCTD13, USP54, PPP1R35, IFT54, PSD3, WWC3, CCDC85C, PDXDC1, RGS10, CDC26, SEMA6B, SHROOM3, EMD, BANF1, POLR1G, FAT4, RPS28, BLTP1, CHMP7, PDHA1, GPS1, ITPR1, MAPRE1, AKAP1, API5, C2CD5, ZNF281, MAP3K2, WARS1, PDLIM2, KIRREL1, ANLN, TOM1, NSD3, FRMD4A, DNTTIP2, NUP155, EIF3G, DNAJC7, ADAM10, RPS6KC1, FOXJ2, GIPC1, AEBP2, PDE1C, TBC1D9B, H1-4, SLC38A2, TRAPPC14, CCZ1, WDR43, USP42, EXOC7, TRIM22, PDE7A, OSER1, ERBIN, FMNL1, ZNF608, HADHA, BICD1, MDH1, CD44, PHF10, XRCC6, EIF3C, HNRNPC, PPA2, RBM33, TXNRD3, EGLN1, IMPDH2, FMNL3, ZNF446, AKAP13, PRPF40A, CAMK2G, NMNAT1, EFHD2, PPFIA1, ERCC6, PTMS, CBX5, CNOT4, SHROOM2, OPTN, CRTC1, PRCC, EEF2K, ADSL, ZNF316, HNRNPL, BBX, NUF2, CAV2, PLA2G4A, TIMELESS, NME2, CBX6, RAB11FIP5, TNK2, ELP4, SOAT1, SAFB2, FNBP4, TFAP2A, KRR1, EPB41L3, MYO5A, HSF1, TLE1, CSNK1D, MICAL1, DDA1, PPP4R2, PTDSS2, TPD52L2, YRDC, STMN1, DNAJC2, AMOTL1, PBXIP1, PPM1H, CTNNAL1, IRS1, HINT1, CAVIN1, DPYSL2, TRIM3, BRF1, MYH9, STRN3, BAZ2A, MIA2, RPL29, HNRNPUL2, MAP2K7, RRP12, UFL1, COPE, SH2D4A, MAPKBP1, TMF1, MAP9, CHD3, LRTM3, PLCL2, RPRD1B, DAB2IP, BRD7, SHANK2, SH3BP1, NOL8, SCNM1, PALMD, EPHB4, SEPTIN10, DCP1B, CLDN12, HERC1, PLEKHG5, CSTF2T, SFSWAP, TMEM45A, PDE12, ATP6V0A2, EIF4G3, CBX8, UBR5, CANX, HSPA4, TXLNG, PRICKLE2, ARHGAP12, MTFR1L, SMN1, RPS6KB1, INTS10, BLOC1S3, IRF2BPL, WDR47, RPL27A, ARHGAP35, SRSF1, NOL9, SRSF4, PCM1, RANBP2, ERCC5, ATXN2, SMG6, CIT, CCP110, PPP6R1, SETD2, TEAD3, ATP1A1, CNNM3, DDX51, LAYN, PRKAR2A, SETX, VPS4B, MAST4, TRIM25, ARHGAP29, RYBP, REPS1, FBXO4, RABGEF1, NISCH, JUND, PHIP, MPRIP, CDK12, YTHDC1, NUP50, PKN1, SPHK2, UNKL, ARHGAP1, ZMYM2, IL6ST, SLAIN2, PTPN14, SSX2IP, FNDC3A, MTDH, UFD1, HTT, WWC2, RAB6A, TNS3, PDS5A, NDRG1, WEE1, CYBRD1, MECOM, OBI1, AP2M1, ZRSR2, ARHGEF40, MPP1, NUMA1, TNS1, KAT6B, CD276, CSPP1, MAPK3, DDX55, EIF2AK2, FBXO41, CNOT2, SCFD1, VDAC1, PIEZO1, GPRC5A, ARFGAP3, CCNK, CPEB4, ANKRD13D, ANKRD28, AGAP3, NELFA, IARS1, PDLIM4, NCOR1, USP7, BCLAF1, ZC3HAV1, ARPC5L, OTUD7B, TBC1D10B, SCAF4, STK3, DOP1B, SRFBP1, TNC, SNTB2, HDIP1, EPPK1, CHMP4C, USP24, ADAR, DMTN, MKRN2, TMEM51, ATN1, UPF1, USP20, PSIP1, SAC3D1, GTF3C3, CDCA3, OXSR1, BCOR, GARRE1, C17orf100, PHACTR4, TFE3, SHB, MSL3, BCLAF3, SEC61B, HNRNPH2, AP3B1, BCKDK, DIP2C, RBM8A, ELL, WASL, POLR1D, CRTC3, POLR1F, SLC16A1, DOT1L, PLCD3, U2SURP, PRICKLE1, CMKLR1, SCARF2, NOL12, PARD3B, RMDN3, TARBP2, MATR3, VASP, TFAM, PABPN1, CIRSR, RBM17, KCNK2, RPL14, NUP88, ALPL, NCOA1, ZEB2, MCM2, CEBPB, NUP160, MOB1B, CXXC5, WDR59, EPRS1, HEATR6, PSMA3, TBC1D9, C1orf52, PGM5, MEPCE, EFCAB7, ETV6, SYNPO, PNISR, ANKRD12, BACH1, ATXN7L3, SLC2A3, CLK3, WAPL, SMTN, ROBO1, RABEP1, G3BP1, GAS2L1, ILKAP, OSBPL3, TMEM163, BAIAP2, HSPB1, RCC1, FAM53C, CIZ1, MAPK14, NELFE, SHC3, EIF4EBP1, CDK11A, SIRT6, SMC3, PABIR2, RB1, CDK1, XPO6, UVRAG, CLN6, KIF13B, SF1, HRH1, PKM, EPS15, NAV3, DPF2, SGPP1, DAPK1, ROCK2, HBS1L, CCT2, CREB3L2, GATAD2B, SPEN, PDLIM7, MAP2K2, TTC33, SET, ARID1A, CEP152, FOXK1, SRSF7, STIP1, F2R, APBB1IP, HDAC1, CDS2, PPP1R3D, MBD1, ARHGEF17, POLD3, GLCCI1, ASAP1, UHRF2, HNRNPU, PFAS, NEDD4, RSF1, REEP4, SASH1, KLC1, YTHDC2, NCKAP5L, FNDC3B, FZD6, PGM2L1, MINK1, EXOSC2, PTDSS1, PACSIN3, PEAK1, ADRM1, ZNF185, ITSN2, DYNC1LI1, PHF6, MAP3K11, SLC4A2, FLNA, LRRFIP2, RBM15, SCAF8, CELSR1, NOTCH2, EIF4H, SYAP1, PRR12, CWC25, RPL24, RCOR1, TPR, TTYH3, CROCC, SMARCA5, HDGFL2, PNPLA2, HABP4, EBAG9, HEATR5B, LIMA1, GIGYF2, HSPA8, AKAP5, FAM177A1, DOK1, HNRNPK, PRKAB2, GTF2I, WDR44, IFT43, TRIM28, CHRAC1, IFT38, RFC1, CCAR2, IVNS1ABP, SDE2, ABLIM3, TBC1D23, PLEKHA6, ARRB1, DDHD1, RBM6, TUSC2, HJURP, ABCC1, EP300, ARHGAP31, RPL30, ZNF609, PYGO2, SAMD4A, KIF13A, PFKFB3, EXOC4, CIAPIN1, MTA2, ING5, ASAP2, SGTA, SMARCA1, STX4, GOLM2, GBF1, PALM, MARK4, MCMBP, ELF1, EXOSC9, ENO1, SCAF11, WASHC2C, NIBAN1, RBM4, STRIP1, CLASRP, ERBB2, TARS1, GSK3B, DDX1, RALY, PDCL, MAPK1, TRIO, BCR, TANC1, TEAD2, GRAMD1B, RSRC2, ACTN4, GNAS, UNC45A, SMG7, FOXC2, USP34, KIAA1549L, ZCCHC24, UTP20, STXBP1, EIF4A3, WBP1L, CHTF18, RPS2, DST, DLC1, CDK5RAP2, STK4, C1orf21, ARHGEF11, MAVS, STK32C, ATP2B1, LEMD3, TOMM70, RPE, POP1, ZZEF1, MSANTD2, DDB2, MAP2K4, CRIP2, CIC, TFPT, SLC38A10, B3GALT2, SRRM2, RBMS1, DOCK7, CCT6A, F11R, ZNF395, SPIRE1, MARVELD2, INTS12, ABR, EIF4ENIF1, BTAF1, DOCK5, WWTR1, METTL3, GYS1, PPP2R5A, TSC2, ZDHHC8, IGF2BP2, CDK11B, CTTN, GALNT2, AXIN1, NIN, RPRD2, PTPRG, SERINC1, RICTOR, DBR1, ANKZF1, STK26, STARD13, NUMB, ZMYND8, NR3C2, IPO5, BHLHE41, ZBTB44, CEP112, RASAL2, EEF1AKMT1, AHNAK, CAMSAP1, ANXA1, RNASEH1, KNOP1, SMARCA4, ZNF326, AAK1, RLIM, MYO9B, ZC3H11A, ERC1, ZC3H4, TBC1D14, RPL17, TCF25, RRAGB, EPS15L1, WIPF2, SEC31A, VCP, CWF19L2, CTR9, REEP2, DGCR8, FBXW9, PARP12, RRAS2, AP3D1, MYLK, COPS3, DOCK10, DMXL2, PPIP5K1, CCNL1, HOMER3, FNBP1, NRF1, SLC12A4, JUP, NAF1, HP1BP3, DR1, SATB2, DDX24, TXNL1, KSR1, TAGLN2, SPINDOC, PALLD, CEP135, CAP1, PALM2AKAP2, VDAC2, AVEN, PSMD2, MOV10L1, PTGES3, WDR26, NRP1, LARP7, NCAPG, C12orf43, SUB1, ARHGDIA, TCEA1, CENPI, APPL1, CLASP1, ACLY, BCL3, EIF4G2, PRR5L, DENND2B, CEP89, POU2F1, TMX2, RNH1, ATXN1, ARFGAP1, XRCC1, CAV1, DDX20, VPS51, TOP2A, ABLIM1, APLF, NKTR, TSC1, KCTD3, SH3KBP1, ESYT1, RRBP1, RIPOR1, ALS2, MYEF2, OSBPL10, UBXN7, SDCCAG8, RUNX1, DHCR7, MEF2D, NT5C2, PEX14, SUGP1, FOXJ3, XPC, PDZRN3, ZNF512B, TMEM132A, DSTN, SPECC1L, KIDINS220, SH3GL1, PGM2, CSTF3, SH3BP5L, ELF4, ENAH, SBNO1, SMARCAD1, WDR20, KANK1, HIRIP3, PCDH18, BTG1, FYTTD1, ITGB5, DAPK2, PAFAH1B2, AMOTL2, FSCN1, RNF11, MBLAC1, LUC7L, TTC28, CCDC6, ATF7, CWC22, MYO9A, TJAP1, NBAS, C2CD3, BCAR1, SON, KMT2A, MLLT3, RFTN1, TLN1, PHF8, RBM15B, ZFYVE19, PRDM2, ARHGAP39, ILF3, RTN4, RBBP7, PLCB3, GPKOW, ZMYM4, DPF3, DIS3L2, CBL, SRSF6, RPL34, DIP2B, BRAP, NIBAN2, RB1CC1, RPL15, NUP107, SH3BP4, PXN, PRP4K, MVB12A, NUP214, HDAC2, MLLT11, CAD, KIF5B, GOLM1, PPP1R12C, BCAR3, FERMT2, REXO1, NFKB1, TOR1AIP1, RAB11FIP2, PRPF6, PTPN13, SIN3A, SPTAN1, G3BP2, TNS2, FAT1, APEH, ZFX, CACNB3, LIG1, RRN3, ALG3, BAZ1B, DMXL1, SYNE1, PRKAR1B, MXRA7, PWP1, LMOD1, KAT7, CCNT2, SIK1, BICRAL, LUC7L2, SAV1, SEPTIN7, LMNA, DYRK1A, CTNNBL1, ATAD1, TOE1, BNIP2, NONO, UBN1, EIF2AK4, GPATCH8, MPHOSPH8, SLC16A3, ASMTL, SGIP1, USP16, HNRNPLL, MYOF, PDZD8, LRPAP1, ZNF687, GPRASP2, JUN, SAMTOR, ZRANB2, GJA1, TPMT, NMT1, UBR4, ABI1, TMEM245, PARVB, RPLP0, MEF2A, DHX29, PKD2, STXBP5, R3HDM2, CCSAP, SYNC, RPL4, CTTNBP2NL, UBE4B, ASXL2, GAK, NRBP2, DENND4C, MARCKS, ARVCF, PRKAR1A, LARP4, LSM11, C2CD2L, TSC22D4, PAFAH1B1, EPC1, MAP1S, BCL9L, TRAFD1, PAWR, TAF7, IRF2BP2, HERC2, KMT2B, COPA, RERE, SLC26A2, SNTB1, BABAM1, RPL36AL, CEBPZ, CEP170, PACS2, GRAMD2B, SPRED1, BLTP3B, CLTC, FAM53B, ERRFI1, TXLNA, WWC1, MTCL1, HNRNPH1, ATRX, SLC35H1, TOX4, KLF2, STRIP2, SYDE1, SOWAHC, CCNH, UCK1, NSRP1, BRDT, CDC37, PRKD2, OCIAD1, SH3RF1, NAMPT, DPM1, PLEKHA5, STK11IP, MTMR10, WDR70, HACE1, TMSB4X, MLLT1, PCDH7, TLK2, RAF1, TMPO, MAP4K4, HMGA2, NUP188, LARP6, GNG12, DDX46, MCRS1, GFPT2, HACD3, NRK, KHDRBS1, SRRM1, SOS1, PPIG, CAMK4, CCDC88A, PIK3R4, KLC4, GTF2F1, PITPNM2, SLC4A4, SF3A1, TTC1, MAF1, MICALL1, RBM12, ANKRD26, STX12, CDC5L, CDC42EP2, ITGA7, YY1, MAP3K20, SORBS2, AIFM1, SNAPIN, SKA3, CCDC86, FAM234A, RECQL5, SUCO, PRKCD, KIF14, SMARCA2, SEC62, MARCKSL1, PI4KB, DNLZ, MYL12B, FAM120A, MED19, PCBP2, SUPT6H, BNIP3L, BCL6, ABRAXAS1, HDAC7, CDCA5, KANK2, WDHD1, TOP2B, PPP1R9B, TTC21A, SUZ12, SLIRP, WDCP, RPS6KA1, GRB10, URI1, FUBP1, EPS8L2, VIRMA, SEPTIN11, TANK, SYTL4, SPATS2L, SUSD5, NAGK, VGLL4, DCP1A, MIDEAS, WRAP53, YAP1, STK17A, XRN2, MAP3K7, SRSF3, WRNIP1, PDE5A, PTMA, PPP4R3A, ZNF740, OGFR, SLC20A2, NCAPH2, PLEC, CAMK2D, RANGAP1, AFF4, IGF2R, PLCG1, TPRN, TAB3, PPP1R13L, SP110, EXOC2, MED1, CCDC82, SUMO1, GIT2, DNAJB6, SRSF2, SNX1, MAP1A, STAT1, JMY, SCRN2, DNAJC21, SEC16A, PRDX2, NFATC4, MRGBP, EFR3A, ZC3H14, OSBPL8, SYMPK, MAP4K5, TBC1D2B, TRIM2, BCKDHA, ALKBH5, ARHGAP5, HIVEP2, FDX1, CDH6, TAB2, NOLC1, SMARCC2, PPIP5K2, ANKS1A, ZNF362, NUPR1, NSD1, SMG9, DHX57, MXRA8, FLNC, RBBP6, RNF19A, TASOR2, LIMD1, DDX23, LARP1, PRPF31, XPO4, CNTROB, SERBP1, EPS8, RASSF8, STIM2, HSP90AA1, SORBS3, DSG2, ZFP91, SLC30A1, ZNF106, HEXIM2, EEF2, USP15, LXN, NUCB1, NAA30, C2CD2, GPN1, NSFL1C, FHOD1, DCAF8, MRTFA, PRKACA, PSME2, CHCHD3, RBMX, WDR33, RAB31, HPS5, LRBA, EIF3F, ZBTB21, PPP2R5E, TP53BP1, RBM23, RRAGC, RBM34, BCL2L12, OTUD4, EML1, NCOA7, PPP1R18, LARP4B, SCAF1, RPS6KA3, NMD3, SNX33, RIC8A, ELK3, HMG20A, AJUBA, TOMM20, MSH6, CARHSP1, PGRMC1, DDX42, NDRG3, ADAM17, ADD1, SNIP1, PSEN1, RAI14, KLHL36, ATL2, RBM14, SUDS3, NRBP1, MFSD6, TBC1D1, MAN2C1, CFL1, DNAJC5, TRIP11, MTA1, SYNRG, DYNC1LI2, ARHGAP10, SRCAP, TMEM233, RSBN1L, CDK18, ADCY6, RNF123, JPH2, DHX16, NEDD1, FAM193A, TAF12, DNMT1, ZNF235, PI4K2A, MVP, ROCK1, PRRC2B, HLA-A, PKN2, SRC, TCF3, HSD17B4, LYSMD3, GNL1, FAM171B, SLC4A7, HELZ, USP40, CDC42BPA, PRPF3, HDLBP, CTPS1, PUM1, ZBTB38, SLC38A1, HECTD1, KIAA1217, TGFBR2, RRP1B, RBM26, PRKAB1, SUFU, CFAP47, PKP4, PACS1, RPL22L1, SRP72, PHF2, WDFY3, CLCN7, NDEL1, CLIP2, CASP7, EIF3J, FKBP5, NOC2L, EEPD1, NEMF, DAB2, CCT3, PRPSAP1, VPS26A, LCA5, STC2, MYBBP1A, TVP23B, MPHOSPH6, SQSTM1, HPS4, TBC1D5, UBE2O, MAP7D3, BCL2L13, TPD52L1, FLNB, FMN2, ASPSCR1, MAP3K4, PANK2, TOMM34, TRPT1, PTPRK, DOCK1, TCF20, SMAP2, ARGLU1, LMO7, NUDC, EEF1B2, CASKIN2, PHLDB1, TANC2, SMAD2, R3HDM1, HDAC4, ANKRD34A, BRD4, TMEM237, SIPA1L3, PGM1, GAPDH, RANBP3, ZNF830, GTF3C2, MAP2, SYNJ1, MPDZ, CAST, NFX1, MICAL3, HNRNPF, GORASP2, CDKN1B, PGAM1, STAU2, GOLGB1, MAPKAP1, KIF1B, C9orf78, UBL7, IRS2, FKBP15, CBY1, LSM12, PHF12, PURB, PRKAA1, SURF2, AREL1, PTOV1, PRPF40B, PNKP, BCL7C, ASAP3, CLINT1, DBNL, TP53, ARHGAP21, REXO4, ITPKB, SAMD4B, PRIMPOL, TACC2, PCBP1, KCNT1, ANKRD17, LRRC41, MTCL2, INF2, ARHGEF6, RAPGEF6, BNIP3, RPS6KA4, WDR87, YJU2B, PRRC2A, CCM2, MAP3K3, DDX39A, ESYT2, FOXO3, SSR1, EPB41L1, NECAP2, NCK1, SPAG1, RPL3, MED24, SP100, DNMT3A, PELP1, UBE2J1, GIT1, PSD4, DMWD, PDAP1, CAVIN2, MSN, SAFB, ACIN1, PAXBP1, MBOAT7, H1-10, PGK1, MTMR4, NDUFV3, IBTK, BRD9, CGNL1, CDK17, ENO2, OSBPL5, TFEB, SSH2, PIK3C2A, FLII, MAT2B, CSRP1, CLCC1, STRN, KATNB1, MID1, SH2D5, DLGAP4, SRSF10, ATXN1L, DLG5, CC2D1B, PAK1, ALAD, OSBPL7, AKAP11, PCIF1, GPRC5C, GPR4, FAM114A1, DDX54, MTRES1, THRAP3, TMCC3, ZC3H18, DPYSL3, TOP1, CUL4B, NBN, ACKR3, TCEAL4, PAK4, MEX3C, KLHDC4, MAPRE3, MME, AKAP17A, BICC1, MBD3, RASGRF2, NHERF1, TUBA1B, ARHGAP23, GAPVD1, JAKMIP2, SAMD1, H1-2, USP8, CDV3, ARHGAP18, NCOA3, ACAP2, GLUD2, NAP1L1, EIF3B, SNRNP70, AMPD2, TCF12, CCDC9B, PRRT3, PLEKHA3, DNMBP, YES1, RALBP1, VCPIP1, RPTOR, COPB2, HMGN1, CFL2, CEP192, RPGR, ARID4A, MYH16, SLC4A1AP, LIMK2, PUM2, DENR, NDC1, APC2, SNAP23, KDM2A, NUP93, PPP1R10, PRUNE2, WDR62, EIPR1, NEK1, TNRC6B, MADD, RPLP2, ZFAND5, ZFR, POGZ, ANXA2, CCNYL1, ZDHHC5, RNF31, ZYX, TBC1D15, PTPN12, FGD1, DCDC2, TERF2IP, CFDP1, WDR55, TLE3, PFKL, RGS12, PTPRQ, NASP, CUL4A, ANTXR1, NHSL3, ARHGAP17, CDK9, SDC1, OSBPL1A, CRYBG3, TMEM230, LIMK1, PDZD2, STRN4, MCC, FXR2, WBP11, ACTB, SF3B2, RTN3, PTPN21, RETREG2, HMOX1, STT3B, NADK, EIF2A, ZSWIM8, RGS3, ITPR3, NAV1, RBL2, HSPD1, BPTF, ADNP, CALU, ACOT9, SVIL, BNC2, KIAA0930, ADD3, DNTTIP1, TEX2, PHLDB2, KAT6A, RPL18A, TBC1D2, CTIF, SIRT1, CENPA, DVL3, RELCH, MTMR6, ZNF358, LYST, TDRP, EPB41, CHD2, PHRF1, ITGAV, ZCRB1, HNRNPA2B1, GTF3C4, WNK1, CRELD2, USF1, GPRIN1, PPP6R3, REEP3, CHAF1A, ZNRF2, TMEM40, BAIAP2L1, RPS6, LATS1, ACTL6A, STUB1, ZBTB47, LMNB1, RPL23A, DCAF5, PHKA2, DSN1, P3H3, MRE11, DTX3L, WIPI2, WNT1, ZFP36L2, WDR48, DNM2, CXADR, TRERF1, GMPS, WIZ, ZNF579, MTMR2, ARID4B, KHSRP, DIP2A, TRMT1, TNFAIP3, PRKDC, PRPF38B, RIOK1, DYNC2I1, SGTB, VAMP4, MTOR, NCOA5, DAP, NFYA, SRSF9, TMCC1, CDK7, RIF1, BCL9, OSMR, TIAM1, PFKFB2, IWS1, PDLIM5, HSPH1, FILIP1L, ATP13A1, KHNYN, NCBP3, ZNF800, HNRNPA3, SLC8A1, DIDO1, CHD9, HNRNPUL1, YBX1, HNRNPM, IGF2BP1, SSB, ZNF827, CCDC9, DCTN2, AHCTF1, EVL, GPALPP1, PAXX, ZNHIT6, CEP128, BICD2, PIP4P2, BRD3, HNRNPA1, MYH10, SPTBN1, BMP2K, NEK9, ARL6IP4, MAP4, DENND2A, TRAPPC12, SPG11, UBXN1, SNW1, ZDHHC20, PARG, TAGLN, MLF2, CFAP44, EHD2, ARHGEF7, METTL22, CLN3, DYNC1H1, ERF, CEP170B, HSPA4L, SLK, PDCL3, AKT1, FAM111A, ITGA3, TTLL12, STAU1, NFATC2IP, IFI16, RUNX2, CEP43, ZC3H13, PSMD1, CASC3, PRPSAP2, PPP1R2, CNOT12, BASP1, SURF6, GCFC2, SIK3, FOXP1, CAMKK2, IGFBP3, TK1, PRAG1, RIC1, ISCU, NIPBL, ATG9A, FARSA, SUPT5H, UBAP2L, PDCD5, PRKCI, DNAJC1, NHS, FGD6, WTAP, ZFC3H1, RRAD, CDC42BPB, HIPK1, ERCC6L, C11orf96, SH2B3, WDR4, NAB2, RNPC3, S100A11, LRCH3, NES, RPS3, ZNF217, RIN1, RNF214, RALGAPA1, U2AF2, ZNF148, PCF11, MVD, STK10, PPIL4, DDX41, ITSN1, TCOF1, PCNT, EIF4B, GLIPR2, TJP2, NUFIP2, ZNF784, MUS81, METAP2, KIF2A, HDGF, NF1, SAP30, LRP6, TLE4, CBX4, RSL1D1, PJA1, SNRK, KATNIP, TGFB1I1, PRKCA, FBXO42, PSMF1, RFFL, STX1A, MIEF1, CXXC1, USP47, LASP1, TTC7A, SZRD1, GOLGA4, NEB, TPI1, SDAD1, PARD3, TPD52, H4C1, KPNA6, MSL2, CDK16, RBM12B, PPP2R5D, FMNL2, MTX3, HNRNPH3, SHC1, SIPA1, ANKLE2, CCNL2, ARHGAP22, EXOC8, TP53I11, SIRT2, NAA10, PIKFYVE, HMGCR, RETREG3, MPZL1, ARHGEF2, LRWD1, ADAM9, DCAF6, WTIP, FLCN, KTN1, HMGA1, GAB1, FIP1L1, SAMHD1, UACA, CAAP1, FOXK2, RPL28, FAM171A1, CLNS1A, PRMT3, ATF2, PPHLN1, TJP1, AHNAK2, DENND4A, ARFGEF1, PMS2, NFIC, EML4, CHAMP1, ARAP3, VIM, PPP1R37, LYN, BAD, NRDC, EFTUD2, FBH1, CD2AP, CTNND1, BAG3, FN1, TMX1, SIK2, RAPGEF2, DDX10, ATP2A2, CHMP3, RCOR3, AFDN, BET1L, TRIM56, VCL, SLU7, SRRT, ABCF1, GTF3C1, M6PR, PNN, FRMD6, IRF2BP1, CKAP4, RAD23B, EEF1D, RPP30, ANKIB1, RAVER1, ENSA, NSUN2, FNBP1L, MTMR1, PHLDA2, GTPBP1, OSBP, SRF, NCOR2, MELK, CELSR2, MAPK1IP1L, RPLP1, PML, EHBP1, SHARPIN, NUCLEOLIN, FASN, CPSF7, RRM2, LEMD2, ARFGAP2, TBC1D10A, DCBLD2, TSLIG2, TBC1D4, DDX21, CCDC43, TOM1L1, MAGED2, MLLT6, KIAA1143, MLPH, MZT2B, ATP2B4, HNRNPD, EIF4EBP2, COPS7A, FTH1, ATP10D, CUEDC1, PLA2G2C, ZKSCAN1, RING1, NEDD4L, EGFR, KGD4, DEPDC5, ARAF, PEX1, EPN2, IQGAP1, BOD1L1, SAMSN1, BRPF1, MYCBP2, ARHGEF12, MTSS2, CHMP2B, NKAP, NFIX, EPHA2, CPSF1, BMPR2, NCOA2, AKAP12, H1-3, UBE2E1, LIMD2, EVA1A, SMG1, GOLIM4, NPM1, SAP130, EIF5B, LGALS1, PPL, GOLGA2, WDR77, MIB2, NAA38, TCEA3, SORT1, VCAN, NECTIN3, NUCKS1, ICE1, SIN3B, DDX3X, ANAPC1, MIOS, EPHA1, TCP11L1, VEPH1, YJU2, PFKP, LRCH4, PLEKHG2, TGOLN2, FNIP1, LZTS2, NUMBL, CDC42EP4, CHAF1B, STK39, YTHDF2, OSBPL11, MDN1, SEC22B, SRSF11, NOL7, LPIN1, MAGI3, ZNF638, ARNT, EXOC1, SDF4, ZHX3, RNF20, TRIP10, LMNB2, CERT1, POLR3E, BET1, CXorf38, JMJD1C, INTS1, AKTIP, CD2BP2, C1orf35, PARP4, SND1, SMARCC1, PHACTR2, ANK2, SEPTIN6, USO1, RPS3A, CCPG1, THUMPD1, USP32, CRBN, PBDC1, CTNNB1, PARN, PRKRA, DSP, RGPD1, BIN1, KDM5C, BUD13, RBM5, NFIB, NELFB, PPP1R12A, CDR2, SLTM, CHD8, STOML2, ITGA5, RAB11FIP1, PLEKHM2, AKAP10, NACA, MTMR3, MAP7D1, PLEKHN1, UBA1, GRIPAP1, PCNP, FARP2, MBP, THOC2, FTO, TACC1, CNTRL, ZMYM3, KRT18, LEO1, NME1, TCEAL3, NEXN, ABL1, RBMX2, TERF1, DENND1A, FARP1, POLR2A, PBRM1, GEM, TMEM184B, GIGYF1, UTP18, SRPK1, TRA2A, SF3B1, RPS10, AKT1S1, RPS9, PEX19, SACK1H, PDS5B, ALDOA, GTPBP4, SKIC2, LIG3, CAP2, NOP56, RAPGEF1, SLC12A6, PATL1, FCHO2, RIOK2, SSH1, BRAF, RPL13, CEP131, ATXN2L, EHBP1L1, YWHAG, PSMD11, SOX9, TMEM87A, CAPZA2, TAOK3, DEK, RAB8A, GAB2, EDC4, LSM14A, STIM1, PPP1CB, RNF113A, ETV3, PDCD4, ANAPC4, RNPEP, ZC2HC1A, CRTC2, GALNT7, SCRIB, RBMXL1, SRGAP2, TENM3, KLC2, DOCK4, ADD2, CDR2L, TOMM22, MORC2, RPS17, RFX1, PGRMC2, KIF23, MCRIP1, PTK2, AFAP1, SH3PXD2A, MFAP1, SPTBN5, ABCA12, MIA3, FOSL2, RHBDF2, LYSMD2, ANP32A, NAP1L4, MICALL2, SUN2, CARMIL1, FRS2, TASOR, ZNF592, SP1, NCBP1, MTRR, ARHGEF10, SH3D19, LIMCH1, LPAR1, BAG6, CPD, ABCC4, INPP5F, KMT2D, RIN2, IQSEC1, SNRNP200, UBE2E3, DAAM2, UNK, ACACA, RREB1, DDX50, IFT57, EIF3A, GFPT1, TWF2, MDC1, PACRGL, SLC22A4, PA2G4, SPAG9, PDCD6IP, PTPRA, ZNF672, BACC1, HERPUD2, CCDC81, CSTF2, MFF, LDB1, KDM1A, TP53BP2, CCNY, JPT1, RAB3GAP1, MCM3AP, HECW2, GPSM1, SEC14L1, ATG13, NBEAL2, INO80B, POLDIP3, NOP58, ELAVL1, MECP2, ARFGEF2, RBM39, CTNNA1, TICAM2, DSTYK, MYO18A, NOPCHAP1, RRP15, PRR36, MYO1E, EEF1G, ZKSCAN8, COBLL1, COASY, SETD1A, ATAD2, GDI2, KIF15, TRIM24, UCKL1, ATG2B, GRAMD1A, RABGAP1, TRIP6, CHST7, HAUS6, MCM3, VPS13B, ZC3HC1, CENPF, MRPS16, CSNK2B, IKBKB, FBN1, CBARP, DTNA, EPN1, PDLIM1, MTMR12, RPP38, EPB41L5, FNTB, MTFR1, SLC9A1, SCAMP3, UCHL3, PSMD8, ANKRD11, KCMF1, GSK3A, PRKAR2B, TMEM131, ARK2N, SNX29, PAGR1, PCDHGC3, LUZP1, ASCC2, AKT3, EMSY, MITF, LRIG1, BYSL, PPFIBP1, EVA1B, NMT2, TBC1D25, SSH3, SART3, ULK1, TRA2B, SPECC1, NCAPD3
